Paper: PMC5340966
Source: Rummagene, which extracts columns of genes from supplementary tables. Genes are given as human symbols even where the study used another organism, and not in the table's order.

Column: supp_gr.212563.116_Supplemental_Table_S11.xlsx-sTable11_HumanLossPeaks-Symbol
Caption: Supplemental Material
Genes (30): BCL6 DNM1L ACVR1 H2AX UBAP2 PKP4 DNASE2 BZW1 CSRP1 ZFAND6 CDR2L MIER2 PROSER2 COASY MEGF8 ATP2A3 ENTPD4 TJP1 ELP1 RC3H2 SLC37A3 BCCIP SAMD1 SLA IDO1 HMGCR NSFL1C SLC71A2 DHDH SLC41A1

Column: supp_gr.212563.116_Supplemental_Table_S9.xlsx-sTable9_ConservedPeaks-Symbol
Caption: Supplemental Material
Genes (2103): ZNF687 SLFN5 PRDM2 TMEM87A SLC30A9 ACAD9 UFSP2 DCLRE1A JAK1 TMX3 HSF2 RPL13A EIF5B ITM2B MSL2 WWP1 CREBBP DOP1A ABCD3 CYB5R4 PREPL NRDC RELCH AGL CNP TRIP6 NRM PSME4 MYO19 MTPN CXXC5 LRRC58 EFTUD2 NFKB1 TOM1L2 BAZ1B MRPS2 FUNDC1 PEX19 CAMK2D CMAS CDK2 PSMA2 HSPA8 VPS54 TOPBP1 RPS12 MORC3 MKLN1 LBR PIGC WSB1 USP12 DAXX SLC12A9 POLR1A GIMAP4 BHLHE40 ZNF655 COMMD6 ZGPAT NSD1 DNMT1 EIF4ENIF1 RPL9 SNRPA1 GALNT2 CDC42SE1 RBM14 UPF2 ZC3H4 RHBDF2 AGPAT3 RNPC3 PTPRA NCOA3 UBP1 MCM2 ZFYVE26 STRBP DDX10 SPAG5 ELF2 ACOT8 STT3B GYG1 SNRPB RFTN1 CD2BP2 CUL3 PEX2 PPIF MAP1S PNRC2 ZCCHC8 TBC1D10B CHD8 PCCB CDK16 CHAF1B LGMN USP3 ATG4B TPCN1 RRAGA HARS2 AGGF1 NUB1 PPP6R1 HMGXB3 WDR11 ZFYVE1 KDM5C NUS1 SNX14 TYW5 NOP56 RNPEP MAP7D1 HOMEZ SLC7A1 NUP188 HSPA5 YPEL5 MAP3K3 TSPYL1 SETD3 CHD4 UTP4 TDP2 AP2B1 DECR1 ERI3 RRP9 ZNF282 TMEM106C FASN SND1 PELP1 UBL5 GCC1 UBE3A VCP LEMD2 MED14 DDX47 PBX2 DELE1 NBEAL2 SH3BGRL3 DDX55 STN1 GGNBP2 IPO7 BIRC2 ANKZF1 SUV39H2 HIF1A SLC2A3 PPP2R2D FBXO42 PTBP1 PIK3IP1 NCOA4 CCAR1 SRRT BNIP1 GTF3C3 DHX29 RRM1 BBS10 MRPS24 NNT ATP13A1 WDR59 TFAM TNFRSF14 KATNB1 CD80 G2E3 MORF4L1 BLNK ALG6 PRR14L SLC35D1 WDR91 HUWE1 TES SPECC1L PRKCH MED23 GORASP2 IBTK HNRNPR LIG1 IFI27L2 TOX4 NARS2 TFEB NTAQ1 CKAP5 KPNA6 ENTPD4 DUSP16 DHX32 COG1 ATAD2 ABCG1 GDI2 FYN SF3B1 TRAF4 ACBD3 ZNF212 OFD1 MRPS12 TAOK2 ATP6V1D PHF6 ITGB1 TADA2A CYTIP UBE2J1 GTPBP4 TRMT11 ASNSD1 MLF2 MLH1 FAABTP HECW2 ACTB PTGES2 DENND5B CTSH BAG1 ARID1B TBL1XR1 METTL16 ACAT1 COPB1 ZMYM4 UQCC4 CRLF3 USP4 PLP2 REEP3 RABL6 VMP1 SRPRA CEP170 SMARCE1 BBX PI4K2B FBXL6 EXOC2 CDC25B PCSK7 ATIC CAP1 ATRX DDX42 COPS6 WRAP53 GBF1 ANKRD46 TIMM50 POLR1C CACYBP NDST2 KDM5A JMJD4 PLEC KDM2A SLC50A1 POLG CENPT SEC23IP NCAPD2 ATG13 RAB3GAP1 POGZ REXO1 NT5C3B SLC38A2 CTNNA1 TRADD DAZAP2 TSR1 ADPRS TXNDC15 ADAM10 MKRN1 HSPA9 TACC3 SRPK2 TAB2 ZWINT RNF40 RAE1 IGF2BP3 GNPTAB TBC1D5 ETF1 CREB3L2 LRBA EGLN1 SUMF2 TMEM127 MXD1 EIF4G1 NUSAP1 EIF3E SETD5 FBXW11 SP140 RSL1D1 CDK12 ADIPOR2 TTF2 MAP2K4 ESYT1 LYN RANGAP1 HELQ UBR7 CUL1 BLCAP SIGMAR1 MCMBP ARHGEF3 PAICS MANF GTF3C1 ZC3H12A CD22 CAMLG LUC7L3 CCDC14 BRF2 PGAP3 RNASEH1 CTR9 NSL1 SACK1D ZBTB48 CSNK1G3 KBTBD4 GLMP VPS29 COPB2 PPWD1 AKTIP NCSTN MANBA MOV10 CCNB2 GAK FBXL15 PAM GNAI3 DPH5 TSLIG3A GRAMD1A MMS19 EIF2AK3 PSMB9 KLHL9 RNF139 GOT2 R3HCC1 TFRC TRAF1 ELL TMEM101 TSG101 CAMK4 MYO9B ACSS2 GMCL1 BLTP2 KPNA3 SART3 MNAT1 PSMB1 ATF4 ACTR1A WDR3 COPS7B FAM114A2 GOLGA5 XPO6 DHX36 SFXN1 TMED1 THOC2 TMEM131L SKIC3 MRE11 SMPD1 CERT1 METAP2 GZF1 KIF3A MTAP AZIN1 DENND1A VRK3 MTHFD1 FBXL5 PTPN12 SSR3 TAP1 PTPN1 STIL SERINC3 RABAC1 HCFC1 AMD1 WARS1 USP48 LTA4H PNP CNTNAP1 CCNF ANKFY1 ZNF292 KANSL3 DDX31 DHRS7B HMGCR TENT4B ARF4 LAT2 IGF2R IARS1 KPNB1 NUDCD3 XPO7 RFWD3 MTCH1 GSDMD PNRC1 PITPNM1 YLPM1 PIAS1 SETD2 MFN1 FKBP2 BTBD10 LAPTM4A FCRL5 ZZEF1 RC3H2 CIP2A SRP54 LDLR DNAJC10 HERC1 RMDN1 PSMB8 APH1A PAIP2 ABCB6 KLHDC3 BAHD1 TUBA4A PGGT1B CHD1L PTCD3 SPOPL CDC27 CDCA2 MRTO4 DRG1 YTHDC1 JAK3 HSPH1 EXT2 MRPS16 FAM50A KIF3B ERP29 UBA5 TMEM109 PARP9 RER1 DDX51 TASOR2 DNAJC14 COPS3 PCIF1 SGMS1 SCP2 STAT3 TMEM11 VAMP8 RIF1 RBM25 PSMA6 ARPC5L DDX6 FLNB PRRC2A TM9SF4 BPTF FAM78A PES1 CPSF4 RAP1B SDAD1 CMPK1 PIGB RABEP1 MAN1B1 ADPGK AFDN ITCH AVL9 BUB1 NDEL1 KCTD18 TIMM17B GGA2 GNA12 M6PR LDB1 FGD2 KRTCAP2 ALKBH2 PPP1R15B RAD21 NCAPD3 KIF20A PATZ1 YWHAB EPS15 ORC2 BUB1B LDHA ESPL1 PAK1IP1 CLEC16A METAP1 ARAP2 XPOT ECPAS TOMM70 DHX40 KIAA1191 TRAFD1 FAF2 PI4KB EIF2A FIG4 EEF1B2 ZMIZ1 WAC BTG1 UBAP2L CUL4A RIC8A MCOLN2 ZMIZ2 OSBPL8 DIS3 CHD6 FBXO34 RASGRP1 METTL25B SAMD4B CBL ARHGDIB PCM1 DGKZ UTP6 TMBIM6 CD38 E2F2 ARIH1 PELI1 IQSEC1 AMPD3 MUL1 HIF1AN KDM1A GATAD2B POLDIP3 VAC14 RGL2 SIN3A PIEZO1 ADAT2 FRRS1 ARFGEF2 DHX15 MLX CMTM6 TCF19 ATF3 GLOD4 NAGA CNNM4 NAPA TTC9 TIMELESS ZNF207 NAA35 COIL RAB27A SMAD2 RALB SPPL3 BAZ2A SDF2L1 LENG8 ANP32A PUM3 OSBPL2 PSMB7 CLK1 AP5M1 EIF4G3 ALCAM RIGI ADNP SDC4 COPS4 CALU CANT1 ST3GAL5 EDC3 DNAJB9 PEX3 PLEKHO1 SON PPRC1 TFCP2 MTDH SIAH2 NSUN2 ZNF3 HSP90B1 NUP153 CPOX PTPN23 PLAGL2 MRPS9 MRPL16 MIOS ANKRD13A MALT1 SPART UGGT1 FAF1 ATXN7L2 PPP4C TUBA1B FSTL3 PIGU EIF4G2 KPNA4 LARP4B CDKN2C KLHL12 PANK4 GPR108 BRD2 ARHGAP45 PPP3CC AFTPH CARS1 SAFB VRK1 SAAL1 MAPK8IP3 TMX1 DDX39B PALS1 SNX2 SP3 SRSF2 RHOBTB3 TNPO1 NOP14 CD79B TCF12 EIF2D TSFM UBQLN1 DST ZDHHC4 SLC15A2 NUP160 USP15 JAG1 SEL1L3 PTPN22 METTL3 ORC1 CDK7 TMPO USP36 MBD6 AARS2 ME2 CTDP1 SYT11 MRPL20 SUPV3L1 CUL9 HYOU1 SH3GLB1 RNMT RPLP0 ABRAXAS2 HACL2 SLC35A4 PPP1R37 NAA15 FH TBC1D22B SEL1L MLLT6 DHX38 FOXN2 PUM2 JKAMP ARL6IP1 WDR6 GID8 XRCC1 TOE1 LTAP1 UBQLN2 NEU1 PSMC1 TSR3 RALGAPB CBR1 CTDSPL2 OSBPL7 SYNGAP1 RNF13 ITGB7 RGS16 TBX21 BCS1L RABGAP1 AGER GYS1 STRN UBA52 SLC2A5 TAB1 DDX5 NSD3 PIK3AP1 CSRNP1 MAP2K1 DKC1 RBFA MAST3 CAMKK2 DDX27 HERC4 CLDND1 LTV1 ANKRD27 SMARCAL1 QRICH1 LIMD2 HK2 ZC3H7A ST3GAL1 ZC3HC1 SAR1B DERL1 B4GALT3 SENP2 MTMR12 CLSTN3 CHERP TMEM39A NECAP1 TRAF7 CWC22 ERMP1 TPP1 ITGB2 TFE3 WAPL ARID2 SLC25A3 BRD1 LMO7 GDI1 ARHGAP12 RNF10 SCAF8 CCNDBP1 CDC123 ACSL5 THRAP3 DYNC1I2 INTS14 SLC39A14 PKP4 PKN2 DAG1 WDR26 RIT1 ITSN2 RB1CC1 NIF3L1 HMGCS1 PARP15 SIRT7 MAK16 TRIM5 KDM4A MYCBP2 GPBP1 VPS16 TIPRL GNAI2 DDX50 HDAC5 EZH1 FKBP8 ARIH2 HIVEP2 GTPBP1 STRN4 YTHDF1 TM9SF3 PRKAB1 TARS1 DENND4B APBB1IP POMGNT1 PPP4R3B MRPL39 PIF1 TWSG1 USO1 MRPL15 DNAJC7 ZNF217 FAM53C EFR3A C1RL PHKG2 CTDSP2 IMP4 F11R MAP2K3 SGSH SIK3 AIMP1 HBP1 SRPRB CSF1 YWHAG KDM5B PARN ACBD5 IARS2 ZDHHC7 SLC1A5 SPAG4 HSPA4 BMAL1 GTF2B STARD3NL SAP130 BDH1 PPP2R5D RERE USP5 CENPF TRIM25 OXCT1 DIDO1 LRRC28 CCNL1 MYSM1 ATAD1 FADS2 AMFR REPIN1 ZNF800 LITAF TMEM115 CBLB EAF1 GNG2 ANP32B PER1 DDX60 VTI1B CAND1 ATF1 EML4 PDHA1 PTK2B TEPSIN SEC24B TMEM62 RRAS DLST SMG5 ANAPC7 FAM107B BLTP3A STARD7 UBE4B KYAT3 SLC30A5 JMJD1C POGK RPS16 MRPS18B DOCK8 TYW3 DTL SECISBP2L NFE2L3 JAK2 TCF20 SLC29A1 CLSTN1 TNFAIP3 RPS24 BICD2 TBC1D1 MBTPS1 SLC71A2 NEMP1 NEDD9 FBXO33 ATP13A2 ANAPC2 NDUFB11 NPC1 PDIA6 HJURP SUGT1 TEP1 PPP4R3A TRIM27 RBM5 DDX20 TSPAN33 C2CD2L PSMB4 PDCD4 RANBP3 EHMT2 AP3D1 SHCBP1 SUSD6 BCL3 TRMT2A MYD88 PPP2R5B RAB11FIP4 PSMA5 LRPAP1 TMEM87B ABHD3 BRWD3 IDI1 PICALM EIF2B4 FTSJ3 EEF2 STK4 RNF115 RAB13 MEF2C VARS2 AGK PHF1 ERBIN SLTM PRKDC ARHGEF2 MRM3 RREB1 CLK3 MRPL52 ILK CUL2 IVNS1ABP UFL1 COPG2 MAN1A2 WDTC1 CEP120 CLPTM1L FAS LARP1 TFG MRPS22 CPNE3 UNC50 MARK3 R3HDM1 RIPOR1 DONSON DYNC1H1 DNAJC2 PTPRC LAS1L THAP11 TRIM44 TRAPPC8 UQCRC2 PGAP6 ARID3B AGRN SIPA1L1 RANBP2 ATG16L2 RUVBL2 CORO1C CD320 RRP12 KARS1 TPP2 MBD1 RANBP10 METTL22 TRPC4AP TRMT61B POLD4 FBXW5 MEF2A ZNFX1 OGA MAPK1 UVRAG PSMD4 TMX4 SUCLA2 UBR4 TRAPPC1 FAH USP16 PPAT EMC1 FBXW7 KHDC4 PSMC5 RSL24D1 FOXP4 HNRNPF SPG7 AGFG1 ARL6IP5 HADHB PRKCSH RBM38 GLG1 ZBTB2 CCDC47 SLC16A3 BPGM SMG7 NOP9 NET1 PRPF4 UBR2 SOS2 FASTKD2 AP3M1 ITPR2 STT3A DYNC2I2 SIK2 PARP11 CCDC117 XRN2 KLHL24 HPS4 PATL1 TPX2 FMNL3 STAMBPL1 CD47 VEZT NAXE PPT1 AGTPBP1 MPV17 MAPKAPK2 MPHOSPH9 CDCA8 MEGF8 SCAF11 MPG NBR1 WDR83 TXNDC11 CCNC CCNK COPE DUSP11 ZBTB17 TRAPPC3 TBK1 CTNNBL1 NDUFS1 GIGYF2 HSPA13 GPD2 MSH6 LAP3 AFG3L2 AGPAT5 EGLN3 QSOX1 ASXL2 ELOVL1 HSD17B4 NSF ZBTB33 CDYL RNF121 CHD7 GAPDH RNASEH2A RNF19A UBE2E3 TENT4A RGS10 GANAB RPP21 HNRNPL PTPN6 SKAP2 CD69 TTC9C SQSTM1 PDIA3 ABHD11 E2F4 INTS2 PDCD11 VPS52 UBE2L3 STK11 KIAA0232 CLUH YIF1A MAPKAP1 SLC39A7 GNPAT SECISBP2 NKTR ADAR HGS TACC1 XPO4 SPTY2D1 IDH3B CAPZB PIK3R5 KHNYN NAGK ATG5 PCNP NUP214 PPP2R5A CUL4B MAGT1 ATP10D INPPL1 AFG2B USP8 ICMT CHPF SUPT16H TPTEP2-CSNK1E ZBTB5 DCAF15 EHD4 ZCCHC3 PAAF1 RAF1 NECAP2 PRDX2 ATXN10 DAPK1 LPCAT1 SLC31A1 SAP18 NPRL2 ADSL MRPL49 ZNF592 DDX39A LIN7C TUT7 SNX11 UCHL3 SREBF2 GBA2 RNASET2 MAPK3 DUSP4 SNRPA DCTN1 IRF9 KIDINS220 SEC24A WDR55 USP34 DNMT3A ASXL1 RRN3 PPP1R10 JOSD1 USP39 PSMD10 INTS3 SEC61A1 BNIP3 NONO SLAMF1 STOML2 ARGLU1 CSTF2 ZZZ3 GBP1 POFUT4 ARHGEF9 THADA SLC71A1 PNO1 VPS41 HINFP KIF1C TNIP1 LUC7L2 TMEM129 PITRM1 PPP6R3 SRM IL4R FBXO44 GCDH NF1 KDM4B TMEM248 ELMO1 KPNA1 CCDC69 TSEN54 PAXIP1 NAB1 MGAT5 COPA NCOR2 WSB2 DMXL1 ENTPD6 MAML1 UBE2Q1 HNRNPM CLIP4 AKAP8 ESRRA PDRG1 IFNAR2 AKIRIN2 GLRX3 SIRT1 NCOA1 RTN4 N4BP2L1 SRSF4 CLCN6 TPST2 AGPS NOPCHAP1 PPP2R1A LPIN1 SHC1 SPATS2L LIPA POU2F2 MYBBP1A SHKBP1 RPS6KA1 MCL1 ZNF593 PRKCB SNX17 ARL5A ANKRD28 ELAVL1 UAP1 PPP1R12A JAGN1 LSM14A ARCN1 TNRC6A CSNK1A1 STIM1 RBM18 NDST1 CELF2 SH2B3 EXOC3 BTBD1 STAP1 TMEM131 MRPS35 RXRB NT5C2 PLEKHF2 EIF2B5 TERF2 PHKB FAR1 TAF2 TIMM23 RANBP1 DDX54 FBXO7 NCAPG MUS81 PPME1 SLC30A6 MAF1 DICER1 STX5 MINK1 ANO6 TMEM183A NIPBL DEGS1 BFAR SUPT6H TRAK2 SLC4A1AP KDM3A ADD1 SRRM1 HECA ARFGAP1 TTC3 TULP4 OS9 RNF213 ARHGAP1 MRPS18A INTS7 CAPZA2 PHIP PYGO2 BSDC1 STAU1 CCNA2 TMEM245 CDC50A GDE1 SOAT1 APBA3 HEY1 XPO1 OPA1 DCTD FLII CCT6A AIMP2 EEF2K GIGYF1 MED13L MR1 CCDC88A PLAA MARF1 TOP2B INTS8 VAPA TFIP11 UBAP2 RIPK2 H1-2 GPX4 ATP5F1A INSIG1 DHX30 BIRC6 DENND4A APPBP2 TEX10 TRMT1L SMYD5 PPP5C AMZ2 TCERG1 SNAP47 ZFYVE27 CDK9 AAMP GADD45A MAP3K11 ATL2 HBS1L SNX4 OXA1L HEXB ATP6V0E1 SSR2 TBC1D15 SMARCA4 RAP2A STK16 RPL34 ATG4D APEX1 LONP2 H1-10 OLA1 APP PRDM4 PIKFYVE NOAZFP PITHD1 ELP2 NCOA2 OXR1 SEC23B SSH2 SRCAP DDX18 FTO CUL5 GAS7 NFKBIL1 RGP1 ZC3H7B AQR DIS3L ACAP1 NTAN1 VIRMA TMEM123 SCAF1 HNRNPA0 PPP2R1B BNIP2 TOP3A AKAP10 PRKCD RECQL RNF20 CCDC88C APAF1 GABPB1 WTAP NOP2 KDM2B MRPS28 SLC25A11 SLU7 SET AMMECR1L BAZ1A RALGDS PPP4R2 ARID4B RFX5 CCNB1IP1 TOMM5 PDAP1 PEBP1 RAB3GAP2 AIDA NUMA1 DROSHA SMARCC2 WDHD1 DAPP1 SMAP2 DCAF5 PDXDC1 PFKFB3 SLC35D2 PRPF8 SRSF7 PANK2 STX12 PDS5A ATP6V0C FNDC3A STXBP5 SUPT5H STYX RNF34 ASCC3 ADRM1 PPTC7 TUT4 TBL3 NSMAF TESK1 MRPL2 KDM3B PDCD7 VEGFB CAMSAP1 TFB2M EXOSC8 TET3 CLIC4 PPDPF MRTFA ADNP2 TREML2 SAP30BP ALDOA PIM2 G3BP1 OSGEP SLC38A1 ARID1A DNAJC17 TBC1D2B KMT2C PLCL2 USP47 RPRD1B NLRX1 STK17A XPNPEP1 THOC5 CNOT7 PSMC4 NIPSNAP2 UBN1 IRF8 MED1 NCKAP1L SAMM50 ERF MECP2 SGSM2 SNRK PABPC4 GUCY1A1 IMMT CPSF2 SPAG9 DAZAP1 STAT1 ATF6 KPNA2 CHST12 PPP3CB DDB2 TUBB PHF10 TAF6 TIPARP LAMP1 DHX9 DUS4L CACNB1 GEMIN8 CYFIP2 ABHD8 BACH1 LPAR2 HAUS6 VPS13C CAD UBAP1 MBNL1 FBL ZRANB2 PITPNA ABCF2 GUCY1B1 CXXC1 CIC MED13 NARS1 GPCPD1 PPP1R8 WDR70 IFI30 GTF2I EPB41L2 ING4 IFI44 CSGALNACT2 ACTR1B CUL7 SPEN CIITA FNBP4 GPHRB XPO5 EHMT1 DYRK1A SAXO6 MRPL24 PLCG2 CD44 TAF1D PRPF38B FKBP4 PPP1R7 ST3GAL3 JTB TRMT1 DOCK11 WIPF2 RTCA SETDB1 DTWD1 MYO1G CTBP1 FNTB UBA3 MRPL27 ZBTB11 GMPR2 FHOD1 HDAC1 AP3B1 LRRC59 GLYR1 PLEKHA2 NFYA SEMA4D SMC2 PARL ZFR CDK1 CSDE1 RICTOR TMED8 ANGEL1 USP22 AUP1 TOP2A FAM76B TTC39C RAB5A RB1 TM7SF3 CTDSP1 ABTB1 AP4B1 YY1AP1 TNFRSF8 TRIP12 FMNL1 RAB40B BASP1 RBX1 KLHDC10 GALNT7 DTX3L TINF2 RBM17 OSBPL3 FBXO8 CALR H6PD KIN U2SURP PIK3R3 ATP6V0A2 IMPDH2 PIAS2 EEF1A1 DAP3 HLA-DMA TOMM40L PPP1R11 USP7 MRPS33 DENND5A ACAA1 RBBP5 STAMBP RAD17 PARP14 METTL26 WDR33 KIF11 PARP1 COTL1 PPID COMT UBA2 PCGF5 NIBAN1 P4HA1 SEC11A SLC20A1 MTREX AMBRA1 VPS4B YIPF1 CCNI TRAM2 EEF1G C10orf88 DENND4C IPO5 ILF2 CHMP2B MAPKAPK3 NUP98 VARS1 MBIP CPSF7 FBXO11 TNPO3 SPTLC1 HSPBAP1 WDR73 ACP2 PLEK MYLIP CDC40 TSC2 PBRM1 PWP1 SF3B3 RMND5B TXNDC16 IQGAP2 ACTR8 FGR ADIPOR1 DDX19B STRIP1 TTYH3 RAB22A RNF167 PHF12 SLC6A6 PEX6 RBM10 DDX49 KMT2D RAB11FIP3 YTHDF2 NUP58 TBC1D14 DARS2 RHNO1 AKNA AACS ATP2C1 PQBP1 PGM2 IRF5 GMIP SIPA1 HECTD1 GPN1 TRIM22 OSBPL11 SCRIB PHF13 FBXO5 GMPS SENP3 CHTOP HLTF TMEM126A ACSL4 TMEM94 PSMD2 SEC24C VPS35 ZNF263 KLF10 RECQL5 PLAGL1 ACIN1 HDDC2 CD53 IPO8 POLR3GL RTF1 SBNO1 GFPT1 GCSAM SLC39A6 B3GNT2 NPEPPS FERMT3 OGDH SFMBT2 SFXN4 ELMO2 GMNN NDUFB5 NICN1 TAX1BP1 LGALS3BP ARNT RNF14 RBM22 AGPAT1 NFKBIA EIF3F ALKBH5 ERAL1 CARMIL2 BTN2A2 SLMAP SPOP PREB UBR5 CCDC50 HSP90AB1 ATP5PB MAN1A1 DLD VBP1 ADPRH FASTKD4 GOLGA7 PLEKHM2 BCL7B CSNK1G1 UHMK1 ATP1B1 ISG20L2 SCAMP3 MSL3 MCM3 EP300 BAG2 RAB8A SIKE1 ARHGAP15 SMARCA5 SLC25A13 CNOT1 IFNGR1 PCMTD1 GLE1 PIK3C2A CEP57 CRNKL1 PSMD6 KCTD20 PRPF6 RAB24 MYC CYTH1 SDHC PHF2 UBE2D3 EXOC5 CASC3 ATG4A BCLAF1 POLR2B PTP4A2 PSPC1 PAN3 CAST DNAJC8 SHOC2 DCAF12 PISD ZNF827 ANAPC1 TMEM230 CD27 TUFM CCNH IQCB1 DCTN2 BNIP3L GCN1 POC1B HADHA LRRFIP2 CCT2 TASOR SLC35B3 SUCLG1 RBM26 ANKIB1 CD37 MED29 CFLAR INSIG2 WIPI2 IP6K1 NCF1 RRAGD ARHGAP4 IFNGR2 TBC1D23 TIMMDC1 TGFBRAP1 GART ST6GALNAC4 TOMM34 NAP1L4 ARHGEF6 FAM13B PIK3CG POLR2C TNKS2 FOXRED1 KDM6A NCBP2 TMC6 GEMIN5 FAM193B C15orf61 CNOT6L ELP3 CALCOCO2 PIGS TLN1 SH2B1 SERTAD3 EDC4 PGRMC2 TMOD3 ATG4C POLR3E ZMYND8 ATP13A3 ZBTB4 VPS36 SENP6 MBD3 DBF4 PPP2R3C SLC5A6 ZNF410 GHITM MAP4 ARFGEF1 PPP6R2 FBXO38 POGLUT1 PMPCB CDK13 TRAF2 SLC25A45 EPS15L1 NDUFAF7 NFKBIE CCM2 TERF2IP AURKA TBP LSM12 ERN1 RBM27 TTC17 YARS1 HYCC1 CALCOCO1 DIP2B MAPRE1 PDPR TMEM126B PRNP RNF145 RANGRF NUP42 DDX17 ESCO1 ZC3H11A HIPK1 PUM1 TCIRG1 XBP1 HECTD3 ZFC3H1 USP19 WDR43 BZW1 TLE3 SLAIN2 PTDSS2 ARHGDIA ARFIP2 VPS4A NOC3L SETX TRRAP INO80 WNK1 SRGN GSK3A KDM6B PSD4 LRP10 PREP UBE2G1 ALPK1 CLCN3 CANX EZH2 RNH1 BTAF1 HCFC2 SRSF5 DCAF6 CHD3 KIF22 GNS WDR77 ACACA DPY30 RPL13 PRDM1 LIG3 LTN1 YME1L1 HDAC9 CERS5 TTC31 HDAC2 POLR1B OGFOD1 CDK19 TMTC1 LRRC41 BECN1 NOL6 CNOT8 RNF111 BLTP3B PCNA NUDT21 SPG11 LPCAT4 RRP1 EDEM3 TAPBP HDAC6 CHST11 HSPA4L GLRX5 PDS5B P4HB FCGR2B PDCD10 PSMD1 PSEN1 NINJ1 MAP3K7 FHIP1B ZC3HAV1 LNPEP ZDHHC12 FANCI GPR107 GPANK1 BRD7 XPR1 PARP6 SLC1A4 NGLY1 RTN3 ERCC2 HP1BP3 PPP6C FARSA SSU72 SLC75A1 RPIA HINT2 KLHL18 SASH3 CENPM INPP4A SNX19 ATG9A PLEKHO2 PTPN11 NAT10 IQGAP1 DDIT4 EPRS1 ZMYM2 ATP1A1 CDC23 SMARCC1 NME4 NUP88

Column: supp_gr.212563.116_Supplemental_Table_S10.xlsx-sTable10_HumanGainPeaks-Symbol
Caption: Supplemental Material
Genes (250): ATF7IP KLHL28 LRRC8C HNRNPH3 DCUN1D1 ELK4 WDR89 CUX1 SLFN5 WDR36 ZNF639 GRAP2 CDK6 ZC3H6 SUZ12 LYPD6B AHR CRK MYSM1 UBE2I KLF3 NFAT5 ZHX3 DNHD1 BMPR2 DEPDC1 CARHSP1 ZKSCAN1 PHC3 NHLRC2 SLFN13 GPR63 SPIN4 NAPG UFM1 CPSF6 ZNF445 SEC63 RAD50 GTF2E1 TRERF1 ERMN TMPO ZMAT3 SMC2 ZNF331 P4HA1 HSPA8 LATS1 SMC1A INO80D SMUG1 PCM1 G2E3 AP1G1 QKI SLC12A2 EPDR1 CDC42EP3 ING5 ATP5F1D SP4 SYNCRIP LARP7 VEZF1 AUTS2 IRF1 KHNYN MKLN1 WDSUB1 UTP11 VPS41 PARP9 CEP43 CAMK2D CCP110 PDCD6IP ENSA PPIL3 ZNF84 ZEB1 CLMN EXOC8 ARID5B MCTP1 ATF6B PLEKHB2 GPATCH8 WWTR1 USP13 DTX3L GFOD2 GHR CIRBP MRPL42 TLK1 ABI2 KLF12 PTPN11 KIAA1958 ARF6 B4GALT6 CEP85L MUC13 SNIP1 CREBRF SETX NPAT RDX SP3 GSK3B BIRC3 PURA NIPA2 MFSD6 IKZF3 FBXO31 LRCH1 APOL6 GLO1 ANKH PLD6 FAM3C ZNF100 GINS1 PPAT ADGRV1 GSTO1 ZNF561 SLC8A3 FEM1C PDCD7 PPM1A PPM1K RC3H1 ADO TRAF3 TGOLN2 EIF3A LMO3 SPN MGAT3 ZNF24 SBNO1 PAG1 TCEAL1 RBPJ MAFG TRIM38 AGPAT3 RNF168 PIK3R1 LINS1 ZNF592 RPS6KB1 CWC25 MPHOSPH8 FANCG LACTB UBR7 IFIT5 YWHAB STK25 DLD CDC73 UBTD2 CBX5 ZSCAN29 TCP1 RBM38 FN3KRP ARHGAP35 CLIC4 SH3BP2 PARP8 PRDX3 NBAS BSG PML DNAJC21 ROBO1 FZD3 ATM SCOC MAPK9 ARID2 FGR SAP30L ALPK1 ACADS GTF2A1 BCL9L ZNF736 HIF1AN BCL2L13 SH3GLB1 ZC3H12C CDV3 ANK1 SERTAD2 DDHD1 IRGQ CD2AP MIER1 MCFD2 EXPH5 TOR1AIP2 KLHL9 FBXO9 KAT6B UBQLN4 PARM1 DSG2 SPECC1 ADAMTS12 RHOH GIMAP6 ANLN HOOK1 C16orf54 FMR1 OSTF1 DNAJB14 PHLDA1 KCNK1 FLVCR1 NKIRAS1 ZNF92 GTF2H5 HP1BP3 SMC5 MZT1 MDM4 RRP15 CBX1 SELENOF VTA1 ATMIN ZNF264 CHSY1 LETM1 ENTR1 CCNT1 NOCT PTAFR MEF2A STX6 ENC1 DLAT ATP6V0A1
